Paper: PMC13815199
Source: Rummagene, which extracts columns of genes from supplementary tables. Genes are given as human symbols even where the study used another organism, and not in the table's order.

Column: mmc9.xlsx-Sup-Table-Unnamed_3
Genes (10): NR3C2, RGL3, GRHL2, EFHD1, CACNA1H, CCSER1, SCUBE2, NOS1AP, NXNL2, CLEC3A
